Paper: PMC4509805
Gene lists read by software from the paper's tables and supplementary files (Rummagene). Names were converted to human gene symbols, whatever the organism studied; row order is not kept.

Column: v1.xml-Table_1-Genes
Genes (5): DGCR8 AGO3 PRKRA AGO2 GEMIN4
